Paper: PMC6816315
Gene lists read by software from the paper's tables and supplementary files (Rummagene). Names were converted to human gene symbols, whatever the organism studied; row order is not kept.

Column: fimmu-10-02475.nxml--Gene
Caption: 35 genes with overlapping phenotypes, among them autoimmune and neoplastic phenotypes were highly represented (**Table 2**)  Overlap between HPO terms and GWAS mapped traits for the genes of inborn errors of immunityCARD14*IFIH1PLCG2SAMHD1ATMCCBE1CHD7NFKBIARTEL1SEMA3ESPINK5STAT3STN1TERCTERTZBTB24C2CFHR1THBDNCF4APOL1TBK1CTLA4IL2RAFASCARD11CD247CD40LGDOCK8ICOSIL7RLIG4PTPRCTFRCTNFRSF13B
Genes (33): APOL1, ATM, C2, CARD11, CARD14, CCBE1, CD247, CD40LG, CFHR1, CHD7, CTLA4, DOCK8, FAS, ICOS, IL2RA, IL7R, LIG4, NCF4, NFKBIA, PLCG2, PTPRC, RTEL1, SAMHD1, SEMA3E, SPINK5, STAT3, STN1, TBK1, TERT, TFRC, THBD, TNFRSF13B, ZBTB24

Column: Table_1.XLSX-IUIS_Diseases-IUIS_Gene
Caption: databases. Matching of the IUIS diseases provided 329 MIM phenotypes and 262 ORPHANET diseases (**Supplementary Table 1**)  Click here for additional data file
Genes (280): ACP5, ADA, ADA2, ADAM17, ADAR, AICDA, AIRE, AK2, AP1S3, AP3B1, ATM, B2M, BLNK, BTK, C1QA, C1QB, C1QC, C1R, C1S, C2, C3, C5, C6, C7, C8A, C8B, C8G, C9, CARD11, CARD14, CARD9, CASP10, CASP8, CCBE1, CD19, CD247, CD27, CD3D, CD3E, CD3G, CD40LG, CD46, CD59, CD70, CD79A, CD79B, CD81, CD8A, CDCA7, CEBPE, CFB, CFD, CFH, CFI, CFP, CFTR, CHD7, CIITA, CLCN7, CLPB, COPA, CORO1A, CR2, CSF2RA, CSF2RB, CSF3R, CTC1, CTLA4, CTPS1, CTSC, CXCR4, CYBA, CYBB, DCLRE1C, DKC1, DNAJC21, DNMT3B, DOCK2, DOCK8, ELANE, EPG5, ERCC6L2, EXTL3, FADD, FASLG, FAT4, FCGR3A, FCN3, FERMT3, FOXN1, FOXP3, FPR1, G6PC3, G6PD, GATA2, GFI1, GINS1, HAX1, HELLS, ICOS, IFIH1, IFNAR2, IFNGR1, IFNGR2, IGLL1, IKBKB, IKBKG, IKZF1, IL10, IL10RA, IL10RB, IL12B, IL12RB1, IL17F, IL17RA, IL17RC, IL1RN, IL21, IL21R, IL2RA, IL2RG, IL36RN, IL7R, IRAK4, IRF8, ISG15, ITCH, ITGB2, ITK, JAGN1, JAK3, KDM6A, KMT2D, LAMTOR2, LAT, LCK, LIG4, LPIN2, LRBA, LYST, MAGT1, MALT1, MAP3K14, MASP2, MCM4, MEFV, MS4A1, MSH6, MSN, MVK, MYD88, MYSM1, NBAS, NBN, NCF1, NCF2, NCF4, NCOR2, NFAT5, NFKB1, NFKB2, NFKBIA, NHEJ1, NHP2, NLRC4, NLRP1, NLRP12, NLRP3, NOP10, ORAI1, OSTM1, OTULIN, PARN, PEPD, PGM3, PIK3R1, PLCG2, PLEKHM1, PMS2, PNP, POLA1, POLE, PRF1, PRKCD, PRKDC, PSENEN, PSMB8, PSTPIP1, PTPRC, RAB27A, RAC2, RAG1, RAG2, RANBP2, RASGRP1, RBCK1, RFX5, RFXANK, RFXAP, RHOH, RIGI, RNASEH2A, RNASEH2B, RNASEH2C, RNF168, RNF31, RORC, RPSA, RTEL1, SAMD9, SAMD9L, SAMHD1, SBDS, SEMA3E, SERPING1, SH2D1A, SH3BP2, SKIC3, SLC29A3, SLC35C1, SLC37A4, SLC46A1, SMARCAL1, SMARCD2, SNX10, SP110, SPINK5, STAT1, STAT2, STAT3, STAT5B, STIM1, STING1, STK4, STN1, STX11, STXBP2, TAP1, TAP2, TAPBP, TBK1, TBX1, TCF3, TCIRG1, TCN2, TERT, TFRC, THBD, TICAM1, TINF2, TLR3, TMC6, TMC8, TNFAIP3, TNFRSF11A, TNFRSF13B, TNFRSF1A, TNFRSF4, TNFSF11, TNFSF12, TPP2, TRAF3, TRAF3IP2, TREX1, TRNT1, TTC7A, TYK2, UNC13D, UNC93B1, UNG, USB1, USP18, VPS13B, VPS45, WAS, WIPF1, WRAP53, XIAP, ZAP70, ZBTB24

Column: Table_1.XLSX-IUIS_Diseases-HGNC_Approved_Gene_Symbol
Caption: databases. Matching of the IUIS diseases provided 329 MIM phenotypes and 262 ORPHANET diseases (**Supplementary Table 1**)  Click here for additional data file
Genes (287): ACP5, ADA, ADA2, ADAM17, ADAR, AICDA, AIRE, AK2, AP1S3, AP3B1, ATM, B2M, BLNK, BTK, C1QA, C1QB, C1QC, C1R, C1S, C2, C3, C4A, C4B, C5, C6, C7, C8A, C8B, C8G, C9, CARD11, CARD14, CARD9, CASP10, CASP8, CCBE1, CD19, CD247, CD27, CD3D, CD3E, CD3G, CD40LG, CD46, CD59, CD70, CD79A, CD79B, CD81, CD8A, CDCA7, CEBPE, CFB, CFD, CFH, CFHR1, CFHR3, CFHR4, CFHR5, CFI, CFP, CFTR, CHD7, CIITA, CLCN7, CLPB, COPA, CORO1A, CR2, CSF2RA, CSF2RB, CSF3R, CTC1, CTLA4, CTPS1, CTSC, CXCR4, CYBA, CYBB, DCLRE1C, DKC1, DNAJC21, DNMT3B, DOCK2, DOCK8, ELANE, EPG5, ERCC6L2, EXTL3, FADD, FAS, FASLG, FAT4, FCGR3A, FCN3, FERMT3, FOXN1, FOXP3, FPR1, G6PC3, G6PD, GATA2, GFI1, GINS1, HAX1, HELLS, ICOS, IFIH1, IFNAR2, IFNGR1, IFNGR2, IGLL1, IKBKB, IKBKG, IKZF1, IL10, IL10RA, IL10RB, IL12B, IL12RB1, IL17F, IL17RA, IL17RC, IL1RN, IL21, IL21R, IL2RA, IL2RG, IL36RN, IL7R, IRAK4, IRF8, ISG15, ITCH, ITGB2, ITK, JAGN1, JAK3, KDM6A, KMT2D, LAMTOR2, LAT, LCK, LIG4, LPIN2, LRBA, LYST, MAGT1, MALT1, MAP3K14, MASP2, MCM4, MEFV, MS4A1, MSH6, MSN, MVK, MYD88, MYSM1, NBAS, NBN, NCF1, NCF2, NCF4, NCOR2, NFAT5, NFKB1, NFKB2, NFKBIA, NHEJ1, NHP2, NLRC4, NLRP1, NLRP12, NLRP3, NOP10, ORAI1, OSTM1, OTULIN, PARN, PEPD, PGM3, PIK3R1, PLCG2, PLEKHM1, PMS2, PNP, POLA1, POLE, PRF1, PRKCD, PRKDC, PSENEN, PSMB8, PSTPIP1, PTPRC, RAB27A, RAC2, RAG1, RAG2, RANBP2, RASGRP1, RBCK1, RFX5, RFXANK, RFXAP, RHOH, RIGI, RNASEH2A, RNASEH2B, RNASEH2C, RNF168, RNF31, RORC, RPSA, RTEL1, SAMD9, SAMD9L, SAMHD1, SBDS, SEMA3E, SERPING1, SH2D1A, SH3BP2, SKIC3, SLC29A3, SLC35C1, SLC37A4, SLC46A1, SMARCAL1, SMARCD2, SNX10, SP110, SPINK5, STAT1, STAT2, STAT3, STAT5B, STIM1, STING1, STK4, STN1, STX11, STXBP2, TAP1, TAP2, TAPBP, TBK1, TBX1, TCF3, TCIRG1, TCN2, TERT, TFRC, THBD, TICAM1, TINF2, TLR3, TMC6, TMC8, TNFAIP3, TNFRSF11A, TNFRSF13B, TNFRSF1A, TNFRSF4, TNFSF11, TNFSF12, TPP2, TRAF3, TRAF3IP2, TREX1, TRNT1, TTC7A, TYK2, UNC13D, UNC93B1, UNG, USB1, USP18, VPS13B, VPS45, WAS, WIPF1, WRAP53, XIAP, ZAP70, ZBTB24

Column: Table_1.XLSX-IUIS_Diseases-Associated_genes
Caption: databases. Matching of the IUIS diseases provided 329 MIM phenotypes and 262 ORPHANET diseases (**Supplementary Table 1**)  Click here for additional data file
Genes (153): ACP5, ADA, ADA2, AICDA, AIRE, AK2, AP3B1, ATM, BLM, BTK, C3, CARD11, CARD14, CARD9, CASP8, CD3G, CD46, CD59, CD8A, CFB, CFD, CFH, CFI, CFP, CLCN7, CLPB, COPA, CSF3R, CTLA4, CTPS1, CTSC, CXCR4, CYBB, DCLRE1C, DOCK2, DOCK8, ELANE, EPG5, ERCC6L2, EXTL3, FADD, FCGR3A, FCN3, FERMT3, FOXN1, FOXP3, FPR1, G6PC3, G6PD, GATA2, GINS1, HAX1, IFNGR1, IFNGR2, IKBKB, IKBKG, IL12B, IL1RN, IL21, IL21R, IL2RA, IL2RG, IL36RN, IRAK4, IRF8, ISG15, ITCH, ITGB2, JAGN1, JAK3, LAMTOR2, LAT, LCK, LPIN2, LRBA, LYST, MAGT1, MALT1, MAP3K14, MASP2, MCM4, MEFV, MOGS, MSN, MVK, MYD88, MYSM1, NBAS, NBN, NCOR2, NFAT5, NFKB2, NHEJ1, NLRC4, NLRP1, NLRP12, NLRP3, ORAI1, OSTM1, OTULIN, PEPD, PGM3, PLCG2, PNP, POLA1, POLE, PRKDC, PSMB8, PSTPIP1, PTPRC, RAB27A, RAC2, RAG1, RANBP2, RBCK1, RHOH, RNF168, RORC, SAMD9, SAMD9L, SERPING1, SH3BP2, SLC29A3, SLC35C1, SLC37A4, SLC46A1, SMARCAL1, SP110, SPINK5, STAT1, STAT3, STAT5B, STIM1, STING1, STK4, TCN2, TFRC, THBD, TINF2, TNFAIP3, TNFRSF11A, TNFRSF1A, TNFRSF4, TPP2, TRNT1, TTC7A, TYK2, UNG, USB1, USP18, VPS13B, WAS, ZAP70

Column: Table_1.XLSX-non-IUIS_Diseases-IUIS_Gene
Caption: databases. Matching of the IUIS diseases provided 329 MIM phenotypes and 262 ORPHANET diseases (**Supplementary Table 1**)  Click here for additional data file
Genes (120): ADA2, ADAR, AIRE, AP1S3, AP3D1, APOL1, ARPC1B, ATM, ATP6AP1, B2M, BACH2, BCL10, BCL11B, C3, C4A, C4B, C5, C9, CARD11, CARMIL2, CASP10, CASP8, CD247, CD46, CD55, CFB, CFH, CFI, CFTR, CHD7, CIITA, CLCN7, CR2, CSF3R, CTLA4, CTSC, CXCR4, DNAJC21, DOCK8, FAAP24, FADD, FASLG, G6PD, GFI1, HYOU1, IFNAR2, IFNGR1, IKBKG, IKZF1, IL10, IL10RB, IL12B, IL12RB1, IL2RA, IL36RN, INO80, IRAK1, IRAK4, IRF2BP2, IRF3, IRF7, IRF8, JAK1, LIG1, LIG4, LYST, MALT1, MEFV, MRTFA, MSH6, MTHFD1, MVK, MYD88, NBAS, NBN, NCSTN, NFKBIA, NLRC4, NLRP1, NSMCE3, ORAI1, PIK3R1, PLEKHM1, POLE, POLE2, PRF1, PRKCD, PSMB8, PTEN, RANBP2, RELB, RTEL1, SAMD9, SBDS, SLC29A3, SP110, STAT3, STAT5B, STIM1, STN1, TBK1, TBX1, TCF3, TCIRG1, TERT, THBD, TIRAP, TLR3, TNFAIP3, TNFRSF11A, TNFRSF13B, TNFRSF1A, TPP1, TRAF3IP2, TREX1, TRNT1, TYK2, USB1, WDR1, ZAP70

Column: Table_1.XLSX-non-IUIS_Diseases-HGNC_Approved_Gene_Symbol
Caption: databases. Matching of the IUIS diseases provided 329 MIM phenotypes and 262 ORPHANET diseases (**Supplementary Table 1**)  Click here for additional data file
Genes (126): ADA2, ADAR, AIRE, AP1S3, AP3D1, APOL1, ARPC1B, ATM, ATP6AP1, B2M, BACH2, BCL10, BCL11B, C3, C4A, C4B, C5, C9, CARD11, CARMIL2, CASP10, CASP8, CD247, CD46, CD55, CFB, CFH, CFHR1, CFHR3, CFHR5, CFI, CFTR, CHD7, CIITA, CLCN7, CR2, CSF3R, CTLA4, CTSC, CXCR4, DCLRE1B, DNAJC21, DOCK8, FAAP24, FADD, FAS, FASLG, G6PD, GFI1, HYOU1, IFNAR2, IFNGR1, IKBKG, IKZF1, IL10, IL10RB, IL12B, IL12RB1, IL2RA, IL36RN, INO80, IRAK1, IRAK4, IRF2BP2, IRF3, IRF7, IRF8, JAK1, LIG1, LIG4, LYST, MALT1, MEFV, MRTFA, MSH6, MTHFD1, MVK, MYD88, NBAS, NBN, NCSTN, NFKBIA, NLRC4, NLRP1, NSMCE3, ORAI1, PIK3R1, PLEKHM1, POLE, POLE2, PRF1, PRKCD, PSEN1, PSMB8, PTEN, RANBP2, RELB, RTEL1, SAMD9, SBDS, SLC29A3, SP110, STAT3, STAT5B, STIM1, STN1, TBK1, TBX1, TCF3, TCIRG1, TERT, THBD, TIRAP, TLR3, TNFAIP3, TNFRSF11A, TNFRSF13B, TNFRSF1A, TPP1, TRAF3IP2, TREX1, TRNT1, TYK2, USB1, WDR1, ZAP70
